Paper: PMC8405290
Gene lists read by software from the paper's tables and supplementary files (Rummagene). Names were converted to human gene symbols, whatever the organism studied; row order is not kept.

Column: ECAM2021-2126967.nxml--Gene
Caption: (Figure 2(a)). These targets were identified as the potential targets of GMDZD against PSD (**Table 1**)  Potential targets of Gan-Mai-Da-Zao decoction against poststroke depression (PSD)CCNA2ESR2CDK2MAPK10PYGMGRIA2OLR1IL4HSD3B1IKBKBMAPK8PPP3CAAKR1C3SLPIMAPK3LDLRBADMTTPAPOBPLB1HMGCRCYP19A1UGT1A1SREBF1GSRABCC1ADIPOR1ABATSOAT1BACE2STAT3CDK4MDM2APPPCNATYRXIAPPTGESMET
Genes (41): ADH1C, ADRA1A, ADRA1B, ADRA1D, ADRA2A, ADRA2B, ADRA2C, ADRB2, AKR1B1, AR, CA2, CHRM1, CHRM2, CHRM5, CHRNA2, CYP2B6, CYP3A4, DRD1, DRD2, DRD5, ESR1, GABRA1, HTR3A, KCNH2, MAOB, NOS2, NR1I2, NR3C2, OPRD1, OPRM1, PDE10A, PGR, PPARG, PRSS1, PTGS1, PTGS2, RXRA, SCN5A, SLC6A2, SLC6A3, SLC6A4

Column: ECAM2021-2126967.nxml--Gene_1
Genes (41): ACHE, ADRB1, AKT1, BAX, BCL2, BCL2L1, CACNA1S, CASP3, CASP7, CASP8, CASP9, CAT, CAV1, CCND1, CTNNB1, CYP1A2, DPP4, DRD4, EGFR, F3, F7, FASN, FOS, GJA1, HAS2, HMOX1, JUN, KDR, LTA4H, MAOA, MAP2, MMP1, MMP10, MMP2, MMP3, MYC, PLAU, PON1, PRKCA, RELA, VEGFA

Column: ECAM2021-2126967.nxml--Gene_2
Genes (41): ACACA, AHSA1, BIRC5, CCL2, CCNB1, CDKN1A, CXCL8, CYP1A1, CYP1B1, DUOX2, EGF, ELK1, ERBB2, HIF1A, HSPA5, HSPB1, ICAM1, IL10RA, IL1B, IL2RA, IL6ST, MAPK1, MMP9, NFKBIA, NOS3, ODC1, PLAT, POR, PRKCB, PTGER3, RAF1, RB1, RUNX1T1, SELE, SOD1, STAT1, SULT1E1, TNF, TOP1, TP53, VCAM1

Column: ECAM2021-2126967.nxml--Gene_3
Genes (41): ABCG2, AHR, ALOX5, CD40LG, CHEK1, CHEK2, CHUK, CLDN4, COL1A1, COL3A1, CTSD, CXCL10, CXCL11, CXCL2, E2F1, ERBB3, GSK3B, GSTM1, GSTP1, HK2, HSF1, IFNG, IGF2, IGFBP3, IL1A, IRF1, MAPK14, MPO, NCF1, NFE2L2, NQO1, NR1I3, PARP1, PPARA, PPARD, RASA1, RUNX2, SERPINE1, SLC2A4, SPP1, THBD

Column: ECAM2021-2126967.nxml--Gene_4
Genes (39): ABAT, ABCC1, ADIPOR1, AKR1C3, APOB, APP, BACE2, BAD, CCNA2, CDK2, CDK4, CYP19A1, ESR2, GRIA2, GSR, HMGCR, HSD3B1, IKBKB, IL4, LDLR, MAPK10, MAPK3, MAPK8, MDM2, MET, MTTP, OLR1, PCNA, PLB1, PPP3CA, PTGES, PYGM, SLPI, SOAT1, SREBF1, STAT3, TYR, UGT1A1, XIAP

Column: 2126967.f1.docx-1-Target
Caption: Supplementary Table S1: active compounds of iujube-licorice-wheat. Table S2: network topology parameters of gene targets in PPI. Table S3: details in GO and KEGG pathway enrichment analysis. Table S4: the specific targets information in the top 20 pathways. Table S5: the value of the network topology parameters of the active ingredient  Click here for additional data file
Genes (70): ACACA, AHR, AKR1C3, AKT1, ALOX5, APOB, APP, AR, BAD, BAX, BCL2, BCL2L1, BIRC5, CASP3, CASP7, CASP8, CASP9, CAT, CAV1, CCL2, CCNA2, CCNB1, CCND1, CDKN1A, CHUK, CTNNB1, CXCL8, CYP19A1, CYP1A1, E2F1, EGF, EGFR, ERBB3, ESR1, FASN, FOS, GSK3B, GSR, HIF1A, HSD3B1, HSPB1, IKBKB, IL1B, JUN, LDLR, LTA4H, MAPK1, MAPK10, MAPK14, MAPK3, MAPK8, MDM2, MTTP, MYC, NOS2, NOS3, OLR1, PARP1, PTGS1, PTGS2, RAF1, RB1, RELA, SOD1, STAT3, TNF, TOP1, TP53, VEGFA, XIAP

Column: 2126967.f1.docx-1-Target_1
Genes (69): CD40LG, CDK2, CDK4, CHEK1, CHEK2, COL1A1, COL3A1, CTSD, CXCL10, CXCL11, CXCL2, CYP1A2, CYP3A4, DRD2, ELK1, ERBB2, ESR2, F3, F7, GJA1, GRIA2, GSTM1, HMOX1, HSF1, ICAM1, IFNG, IGF2, IGFBP3, IL10RA, IL1A, IL2RA, IL4, IL6ST, IRF1, KDR, MET, MMP1, MMP10, MMP2, MMP3, MMP9, NFE2L2, NFKBIA, NQO1, NR1I2, NR1I3, PCNA, PGR, PLAT, PLAU, PPARA, PPARD, PPARG, PRKCA, PRKCB, PTGES, RASA1, RUNX2, RXRA, SELE, SERPINE1, SLC2A4, SLC6A3, SPP1, SREBF1, STAT1, SULT1E1, UGT1A1, VCAM1
